Source: Rummagene, which extracts columns of genes from supplementary tables. Genes are given as human symbols even where the study used another organism, and not in the table's order.

Genes (13): EEIG2, FGA, FHDC1, HHEX, ITGB2, KBTBD4, KIR2DS2, MKRN3, MRAS, POLE, SFXN4, SPRY1, ZNF680
Column: 41540_2019_90_MOESM4_ESM.xlsx-BRCA_GeneSets-Unnamed_594
Caption: of the data, the clusters of co-expression (subsequently referred to as modules, Supplemental Table **2**)  Supplemental Table 2

Genes (15): FAM110B, FGF3, FICD, HIBCH, ITGB7, KCNK2, KIR2DS4, MAN1A1, MLC1, MRGPRX3, NDUFA11, POLE2, SGTA, SPRY2, ZNF681
Column: 41540_2019_90_MOESM4_ESM.xlsx-BRCA_GeneSets-Unnamed_595
Caption: of the data, the clusters of co-expression (subsequently referred to as modules, Supplemental Table **2**)  Supplemental Table 2

Genes (14): FAM110C, FAM184A, FGF4, HIPK1, ITK, KLHDC7B, MAN1C1, MLLT10, MSANTD3, NDUFA13, POLQ, SH2D3A, SPRY4, ZNF682
Column: 41540_2019_90_MOESM4_ESM.xlsx-BRCA_GeneSets-Unnamed_596
Caption: of the data, the clusters of co-expression (subsequently referred to as modules, Supplemental Table **2**)  Supplemental Table 2

Genes (11): FAM120A, FGF5, HIPK3, ITLN1, KCTD18, KLHL6, MAP1A, NDUFB7, SH3GL1, SPTBN1, ZNF700
Column: 41540_2019_90_MOESM4_ESM.xlsx-BRCA_GeneSets-Unnamed_597
Caption: of the data, the clusters of co-expression (subsequently referred to as modules, Supplemental Table **2**)  Supplemental Table 2

Genes (15): FAM120AOS, FGF12, HIVEP1, INKA2, JAK2, KDM3B, KLRB1, MAP3K20, MMACHC, MSL3, NDUFB11, POLR2D, SHKBP1, SRPX, ZNF701
Column: 41540_2019_90_MOESM4_ESM.xlsx-BRCA_GeneSets-Unnamed_598
Caption: of the data, the clusters of co-expression (subsequently referred to as modules, Supplemental Table **2**)  Supplemental Table 2

Genes (13): FAM120C, FGF14, HK2, JAK3, KLRC2, MAP4, MND1, MSLN, NDUFS7, POLR3D, SIPA1L3, SSTR1, ZNF708
Column: 41540_2019_90_MOESM4_ESM.xlsx-BRCA_GeneSets-Unnamed_599
Caption: of the data, the clusters of co-expression (subsequently referred to as modules, Supplemental Table **2**)  Supplemental Table 2

Genes (15): BTBD8, FGF16, FLNB, HLTF, JAKMIP1, KLRC3, MAP4K4, MNX1, MSN, NDUFV3, NIBAN1, POP1, SIRT2, SSUH2, ZNF709
Column: 41540_2019_90_MOESM4_ESM.xlsx-BRCA_GeneSets-Unnamed_600
Caption: of the data, the clusters of co-expression (subsequently referred to as modules, Supplemental Table **2**)  Supplemental Table 2

Genes (13): BLTP1, FAM135B, FANCC, FGF17, FLRT3, HMG20A, JAML, KLRC4, MAP4K5, NECAP1, SIX5, ST6GALNAC1, ZNF713
Column: 41540_2019_90_MOESM4_ESM.xlsx-BRCA_GeneSets-Unnamed_601
Caption: of the data, the clusters of co-expression (subsequently referred to as modules, Supplemental Table **2**)  Supplemental Table 2

Genes (15): FAM149A, FBLL1, FGF19, FLT3, HMGB1, KBTBD8, KIAA1958, MAPK7, MORN3, MTMR2, NEK6, PPFIA4, SKIC2, ST6GALNAC3, ZNF721
Column: 41540_2019_90_MOESM4_ESM.xlsx-BRCA_GeneSets-Unnamed_602
Caption: of the data, the clusters of co-expression (subsequently referred to as modules, Supplemental Table **2**)  Supplemental Table 2

Genes (16): FAM174B, FBXO7, FGF21, FMN1, HMGCR, KCNA3, KIDINS220, KLRD1, MARVELD1, MPHOSPH9, MUC15, NELFE, PPIAL4A, SLC1A5, STARD8, ZNF738
Column: 41540_2019_90_MOESM4_ESM.xlsx-BRCA_GeneSets-Unnamed_603
Caption: of the data, the clusters of co-expression (subsequently referred to as modules, Supplemental Table **2**)  Supplemental Table 2

Genes (16): FAM184B, FBXO40, FGF22, FMO5, HMGCS1, KCNAB2, KIFBP, KLRF1, MATN3, MPHOSPH10, MUC16, NEURL4, PPIB, SLC6A3, STEAP4, ZNF749
Column: 41540_2019_90_MOESM4_ESM.xlsx-BRCA_GeneSets-Unnamed_604
Caption: of the data, the clusters of co-expression (subsequently referred to as modules, Supplemental Table **2**)  Supplemental Table 2

Genes (16): FAM185A, FCAR, FGF23, FNDC11, HMGN1, KCNE3, KIF2A, KLRG1, MITF, MPV17L2, MXI1, NEUROG3, PPM1G, SLC6A8, STIM2, ZNF763
Column: 41540_2019_90_MOESM4_ESM.xlsx-BRCA_GeneSets-Unnamed_605
Caption: of the data, the clusters of co-expression (subsequently referred to as modules, Supplemental Table **2**)  Supplemental Table 2

Genes (14): FAM186A, FETUB, FGL1, FOXA1, HMGN4, KCNJ10, KIF3A, L3HYPDH, ME3, MYEOV, NFIC, PPP3R1, STOM, ZNF785
Column: 41540_2019_90_MOESM4_ESM.xlsx-BRCA_GeneSets-Unnamed_606
Caption: of the data, the clusters of co-expression (subsequently referred to as modules, Supplemental Table **2**)  Supplemental Table 2

Genes (17): FAM193A, FEV, FKBP6, FOXA3, HNRNPA0, KCNK13, KITLG, LACC1, MEF2A, MMP2, MRPL36, MYO1E, NFKBIB, PPP4R3B, SLC10A3, SV2B, ZNF786
Column: 41540_2019_90_MOESM4_ESM.xlsx-BRCA_GeneSets-Unnamed_607
Caption: of the data, the clusters of co-expression (subsequently referred to as modules, Supplemental Table **2**)  Supplemental Table 2

Genes (15): FEZF2, FOXD2, HNRNPA1, INSYN2A, KCNN1, KIZ, LACTB, LONRF3, MMP3, MRPL37, MYO1H, NFKBIL1, PRAC2, SLC25A23, SVEP1
Column: 41540_2019_90_MOESM4_ESM.xlsx-BRCA_GeneSets-Unnamed_608
Caption: of the data, the clusters of co-expression (subsequently referred to as modules, Supplemental Table **2**)  Supplemental Table 2

Genes (18): FGA, FLG, FOXJ1, GASK1B, HNRNPA2B1, KDM2B, KLF3, LAG3, LOXL4, MEGF6, MMP11, MRPL51, MYO3B, NFYA, PRC1, SLC27A5, SYNE3, ZNF791
Column: 41540_2019_90_MOESM4_ESM.xlsx-BRCA_GeneSets-Unnamed_609
Caption: of the data, the clusters of co-expression (subsequently referred to as modules, Supplemental Table **2**)  Supplemental Table 2

Genes (15): FGF3, FOXN1, KIF21B, KLHL8, LAIR1, LPAR3, MEGF10, MMP13, MYO10, NFYC, PRDX4, PRXL2B, SLC29A1, SYNPO2, ZNF800
Column: 41540_2019_90_MOESM4_ESM.xlsx-BRCA_GeneSets-Unnamed_610
Caption: of the data, the clusters of co-expression (subsequently referred to as modules, Supplemental Table **2**)  Supplemental Table 2

Genes (16): ATOSA, FGF4, FOXN4, HNRNPC, KIR2DL4, LAIR2, LPCAT4, MEIS1, MMP14, MRPS5, MYPN, NHP2, PREB, SLC39A3, TAC1, ZNF823
Column: 41540_2019_90_MOESM4_ESM.xlsx-BRCA_GeneSets-Unnamed_611
Caption: of the data, the clusters of co-expression (subsequently referred to as modules, Supplemental Table **2**)  Supplemental Table 2

Genes (16): FAM221B, FGF5, FLRT1, FOXO6, HNRNPCL1, KLKB1, LAMP3, LPIN1, MEIS2, MMP16, MRPS15, NAB1, NMNAT1, PRIM1, SLC39A7, TACC1
Column: 41540_2019_90_MOESM4_ESM.xlsx-BRCA_GeneSets-Unnamed_612
Caption: of the data, the clusters of co-expression (subsequently referred to as modules, Supplemental Table **2**)  Supplemental Table 2

Genes (17): FAM222A, FGF12, FMO4, HNRNPD, KIR2DS2, KRR1, LAP3, LRP12, METRNL, MN1, MSH2, NAMPT, NOC2L, PRIM2, SLC44A2, TBX2, ZNF844
Column: 41540_2019_90_MOESM4_ESM.xlsx-BRCA_GeneSets-Unnamed_613
Caption: of the data, the clusters of co-expression (subsequently referred to as modules, Supplemental Table **2**)  Supplemental Table 2

Genes (16): FAM234B, FGF14, FRAT1, HNRNPF, KIR2DS4, LAPTM5, LRRC34, MFAP2, MOXD1, MSH6, NANOS1, NOL7, PRKAG2, SMARCA4, TCEAL7, ZNF879
Column: 41540_2019_90_MOESM4_ESM.xlsx-BRCA_GeneSets-Unnamed_614
Caption: of the data, the clusters of co-expression (subsequently referred to as modules, Supplemental Table **2**)  Supplemental Table 2

Genes (15): CRIPTO, FAM241A, FGF16, FNDC8, FRMPD3, HNRNPH3, KIR3DL2, LAMP2, LAT, MFAP5, MPRIP, NAV2, NOP16, PROSER2, SMARCD1
Column: 41540_2019_90_MOESM4_ESM.xlsx-BRCA_GeneSets-Unnamed_615
Caption: of the data, the clusters of co-expression (subsequently referred to as modules, Supplemental Table **2**)  Supplemental Table 2

Genes (17): FANK1, FGF17, FOLR1, FRS2, HNRNPK, KLHDC7B, LAMTOR3, LAT2, LRRK1, MFRP, MRC2, MTCP1, NCALD, NOSIP, SMG9, TDRD10, ZSCAN2
Column: 41540_2019_90_MOESM4_ESM.xlsx-BRCA_GeneSets-Unnamed_616
Caption: of the data, the clusters of co-expression (subsequently referred to as modules, Supplemental Table **2**)  Supplemental Table 2

Genes (16): FGF19, FOXA2, FSCN2, HNRNPLL, KLHL6, LAMTOR5, LBH, LRRN1, MFSD2B, MRGPRF, MTFR2, NCK2, NPHP4, PSMG1, TEK, ZSWIM6
Column: 41540_2019_90_MOESM4_ESM.xlsx-BRCA_GeneSets-Unnamed_617
Caption: of the data, the clusters of co-expression (subsequently referred to as modules, Supplemental Table **2**)  Supplemental Table 2

Genes (16): FARP2, FGF20, FOXE1, FSIP1, HNRNPR, IRAG1, KLRB1, LANCL1, LCK, LSMEM2, MTG2, NCOA7, NPM3, PSMG4, SNCG, TENM1
Column: 41540_2019_90_MOESM4_ESM.xlsx-BRCA_GeneSets-Unnamed_618
Caption: of the data, the clusters of co-expression (subsequently referred to as modules, Supplemental Table **2**)  Supplemental Table 2

Genes (15): FASN, FGF21, FOXE3, FSIP2, HOMER2, KLRC2, LAPTM4A, LCP1, LTBP1, MICAL2, MTHFD1, NDRG2, NQO2, PSRC1, TESC
Column: 41540_2019_90_MOESM4_ESM.xlsx-BRCA_GeneSets-Unnamed_619
Caption: of the data, the clusters of co-expression (subsequently referred to as modules, Supplemental Table **2**)  Supplemental Table 2

Genes (16): FBP1, FGF22, FOXF1, FTO, HOOK1, KLRC3, LARP4, LCP2, LTF, MICU3, MSRB3, MTHFD2, NDRG4, NR1H2, PTBP3, TFPI
Column: 41540_2019_90_MOESM4_ESM.xlsx-BRCA_GeneSets-Unnamed_620
Caption: of the data, the clusters of co-expression (subsequently referred to as modules, Supplemental Table **2**)  Supplemental Table 2

Genes (15): FBXL2, FGF23, FOXH1, FUT2, HPF1, KLRC4, LARP7, LGALS2, LY6D, MSX1, MTIF2, NES, NRBP1, PTTG1, TGFBR2
Column: 41540_2019_90_MOESM4_ESM.xlsx-BRCA_GeneSets-Unnamed_621
Caption: of the data, the clusters of co-expression (subsequently referred to as modules, Supplemental Table **2**)  Supplemental Table 2

Genes (12): FBXL7, FGL1, FOXL2, FUT8, HPS3, LARS1, LGALS9, MTPAP, MXRA5, NRSN2, SNRPC, TGFBR3
Column: 41540_2019_90_MOESM4_ESM.xlsx-BRCA_GeneSets-Unnamed_622
Caption: of the data, the clusters of co-expression (subsequently referred to as modules, Supplemental Table **2**)  Supplemental Table 2

Genes (16): FBXL15, FKBP6, FOXN3, FUZ, HPS5, KLRD1, LCMT2, LGI2, LY75, MXRA7, MYBL2, NFASC, NSD1, PXDNL, SNRPD2, THBD
Column: 41540_2019_90_MOESM4_ESM.xlsx-BRCA_GeneSets-Unnamed_623
Caption: of the data, the clusters of co-expression (subsequently referred to as modules, Supplemental Table **2**)  Supplemental Table 2

Genes (13): FBXL17, FXYD3, HS2ST1, KLRF1, LCOR, LGMN, LYPD1, MXRA8, MYCN, NT5DC3, QPCTL, SORBS3, THRSP
Column: 41540_2019_90_MOESM4_ESM.xlsx-BRCA_GeneSets-Unnamed_624
Caption: of the data, the clusters of co-expression (subsequently referred to as modules, Supplemental Table **2**)  Supplemental Table 2

Genes (16): FBXO2, FLG, FPR2, FYB2, HSD17B4, KLRG1, LDHA, LHFPL2, LYPD5, MYADM, MYL6B, NFIB, NUCB1, QSER1, SOX13, THSD7A
Column: 41540_2019_90_MOESM4_ESM.xlsx-BRCA_GeneSets-Unnamed_625
Caption: of the data, the clusters of co-expression (subsequently referred to as modules, Supplemental Table **2**)  Supplemental Table 2

Genes (15): FBXO9, FRAS1, FYCO1, HSDL2, L3HYPDH, LDHC, LILRA1, LZTS3, MYH9, MYLK2, NFIL3, NUDC, QSOX2, SPACA6, THSD7B
Column: 41540_2019_90_MOESM4_ESM.xlsx-BRCA_GeneSets-Unnamed_626
Caption: of the data, the clusters of co-expression (subsequently referred to as modules, Supplemental Table **2**)  Supplemental Table 2

Genes (15): FBXO15, FRMD1, GAD1, HSP90AA1, LACC1, LEAP2, LILRA2, MALL, MYH11, MYLK3, NFIX, NUDT1, QTRT2, SPANXB1, TIE1
Column: 41540_2019_90_MOESM4_ESM.xlsx-BRCA_GeneSets-Unnamed_627
Caption: of the data, the clusters of co-expression (subsequently referred to as modules, Supplemental Table **2**)  Supplemental Table 2

Genes (13): FBXO36, FRMPD4, GADD45G, LACTB, LEMD3, LILRA3, MAMDC2, MYL9, MYO19, NGEF, R3HDM1, SPATC1L, TIMP4
Column: 41540_2019_90_MOESM4_ESM.xlsx-BRCA_GeneSets-Unnamed_628
Caption: of the data, the clusters of co-expression (subsequently referred to as modules, Supplemental Table **2**)  Supplemental Table 2

Genes (15): FBXW4, FLRT1, FSCN3, GAK, HSPA4, LAG3, LEO1, MAML2, MYLK, MZT1, NHSL1, NUP210, RACGAP1, SPIN2B, TJP1
Column: 41540_2019_90_MOESM4_ESM.xlsx-BRCA_GeneSets-Unnamed_629
Caption: of the data, the clusters of co-expression (subsequently referred to as modules, Supplemental Table **2**)  Supplemental Table 2

Genes (14): FBXW8, FMO4, FSHR, GALNT6, HSPA5, LAIR1, LETMD1, LILRA5, MAMLD1, MYO1B, NYNRIN, RAD1, SPINT2, TMCC3
Column: 41540_2019_90_MOESM4_ESM.xlsx-BRCA_GeneSets-Unnamed_630
Caption: of the data, the clusters of co-expression (subsequently referred to as modules, Supplemental Table **2**)  Supplemental Table 2

Genes (14): FCGBP, FSTL4, GALNT7, HSPA9, LAIR2, LILRA6, LIN7C, MAOB, MYO1D, NANP, NLRP2, OAZ1, RAD18, TMEM37
Column: 41540_2019_90_MOESM4_ESM.xlsx-BRCA_GeneSets-Unnamed_631
Caption: of the data, the clusters of co-expression (subsequently referred to as modules, Supplemental Table **2**)  Supplemental Table 2

Genes (15): FDXACB1, FNDC8, FUT5, GALNT16, HSPA13, LAMP3, LILRB1, MAP2, MYO9A, NASP, NMB, OGDH, RAD51, SPRR3, TMEM47
Column: 41540_2019_90_MOESM4_ESM.xlsx-BRCA_GeneSets-Unnamed_632
Caption: of the data, the clusters of co-expression (subsequently referred to as modules, Supplemental Table **2**)  Supplemental Table 2

Genes (16): FER1L5, FOLR1, FUT6, GAMT, HSPD1, LAP3, LILRB2, MAP3K5, MITF, NAALADL1, NBAS, NMT2, OTOF, RAD51AP1, SRF, TMEM88
Column: 41540_2019_90_MOESM4_ESM.xlsx-BRCA_GeneSets-Unnamed_633
Caption: of the data, the clusters of co-expression (subsequently referred to as modules, Supplemental Table **2**)  Supplemental Table 2

Genes (16): FFAR2, FOXA2, FXYD7, GATA2, HSPE1, LAPTM5, LILRB3, LINS1, MAP3K8, NACAD, NCAPD2, NOTCH1, P2RY11, RAD54L, SRRT, TMEM100
Column: 41540_2019_90_MOESM4_ESM.xlsx-BRCA_GeneSets-Unnamed_634
Caption: of the data, the clusters of co-expression (subsequently referred to as modules, Supplemental Table **2**)  Supplemental Table 2

Genes (15): FGD3, FOXC2, G6PC1, HSPH1, LAT, LIPT1, MAP3K21, MMP2, NAP1L3, NCAPD3, NPAS2, P4HB, RAN, SSBP3, TMEM132C
Column: 41540_2019_90_MOESM4_ESM.xlsx-BRCA_GeneSets-Unnamed_635
Caption: of the data, the clusters of co-expression (subsequently referred to as modules, Supplemental Table **2**)  Supplemental Table 2

Genes (16): FGF10, FOXE1, G6PC2, GATA3, HTATSF1, LAT2, LILRB4, LLPH, MAP10, MMP3, NAV1, NCAPG, NPM2, RANBP1, STAP2, TMEM170B
Column: 41540_2019_90_MOESM4_ESM.xlsx-BRCA_GeneSets-Unnamed_636
Caption: of the data, the clusters of co-expression (subsequently referred to as modules, Supplemental Table **2**)  Supplemental Table 2

Genes (14): FOXE3, HUS1, LBH, LILRB5, LMAN1, MAPK4, MMP11, NBL1, NCAPG2, NRARP, PAF1, RANBP17, STAT6, TMEM255B
Column: 41540_2019_90_MOESM4_ESM.xlsx-BRCA_GeneSets-Unnamed_637
Caption: of the data, the clusters of co-expression (subsequently referred to as modules, Supplemental Table **2**)  Supplemental Table 2

Genes (17): FGF13, FOXF1, GABRA1, GATAD1, HYKK, LCK, LIMD2, LNPEP, MAPRE2, MMP13, NCAPH, NCKAP5L, NRG2, PAFAH1B3, RBL1, STIM1, TMTC1
Column: 41540_2019_90_MOESM4_ESM.xlsx-BRCA_GeneSets-Unnamed_638
Caption: of the data, the clusters of co-expression (subsequently referred to as modules, Supplemental Table **2**)  Supplemental Table 2

Genes (16): FGFR2, FOXG1, GABRA2, GATM, LCP1, LIME1, LNPK, MARK1, MMP14, NCAPH2, NDN, NRG3, PAFAH2, RBM15, STRN4, TNMD
Column: 41540_2019_90_MOESM4_ESM.xlsx-BRCA_GeneSets-Unnamed_639
Caption: of the data, the clusters of co-expression (subsequently referred to as modules, Supplemental Table **2**)  Supplemental Table 2

Genes (15): FGFR3, FOXH1, GABRA3, GCHFR, ICE2, LCP2, MATN4, MMP16, NDNF, NT5C2, NUCLEOLIN, PAK4, RBM17, STX10, TNS1
Column: 41540_2019_90_MOESM4_ESM.xlsx-BRCA_GeneSets-Unnamed_640
Caption: of the data, the clusters of co-expression (subsequently referred to as modules, Supplemental Table **2**)  Supplemental Table 2

Genes (15): CILK1, FGFR4, FOXL2, GABRA4, GCM1, LGALS2, MDFI, MMP19, NDC1, NECTIN3, NT5DC2, PANK4, RBM28, SUGP1, TNXB
Column: 41540_2019_90_MOESM4_ESM.xlsx-BRCA_GeneSets-Unnamed_641
Caption: of the data, the clusters of co-expression (subsequently referred to as modules, Supplemental Table **2**)  Supplemental Table 2

Genes (14): FHDC1, FOXN3, GABRA5, GDAP1, IDE, LGALS9, MELTF, MN1, NDC80, NEDD4, NTF4, PARK7, RCAN3, SUPT3H
Column: 41540_2019_90_MOESM4_ESM.xlsx-BRCA_GeneSets-Unnamed_642
Caption: of the data, the clusters of co-expression (subsequently referred to as modules, Supplemental Table **2**)  Supplemental Table 2

Genes (12): FICD, GDF15, IDH3A, LGI2, MET, MOXD1, NDUFA9, NEFH, NTN1, PARL, SUPT5H, TRABD2B
Column: 41540_2019_90_MOESM4_ESM.xlsx-BRCA_GeneSets-Unnamed_643
Caption: of the data, the clusters of co-expression (subsequently referred to as modules, Supplemental Table **2**)  Supplemental Table 2

Genes (14): FLII, FPR2, GABRA6, GEMIN8, IER5, LGMN, MEX3A, MPRIP, NEFM, NUDT11, PBX2, RCC2, SUPV3L1, TRIM68
Column: 41540_2019_90_MOESM4_ESM.xlsx-BRCA_GeneSets-Unnamed_644
Caption: of the data, the clusters of co-expression (subsequently referred to as modules, Supplemental Table **2**)  Supplemental Table 2

Genes (14): FRAS1, GABRB1, GFI1B, IFNA2, LHFPL2, MEX3B, MRC2, NDUFS5, NEGR1, NXPH4, PCBD1, RCCD1, SYT3, TSC22D1
Column: 41540_2019_90_MOESM4_ESM.xlsx-BRCA_GeneSets-Unnamed_645
Caption: of the data, the clusters of co-expression (subsequently referred to as modules, Supplemental Table **2**)  Supplemental Table 2

Genes (15): FRMD1, GABRB3, GFRA1, IFNAR1, LILRA1, LIPA, MFAP3L, MRGPRF, NDUFS6, NETO1, OBP2A, PCDHA10, RDH12, TATDN2, TSPAN7
Column: 41540_2019_90_MOESM4_ESM.xlsx-BRCA_GeneSets-Unnamed_646
Caption: of the data, the clusters of co-expression (subsequently referred to as modules, Supplemental Table **2**)  Supplemental Table 2

Genes (13): FRMPD4, GABRG2, GGT6, IFNLR1, IRAG1, LILRA2, MFGE8, NEIL3, NEXN, OBP2B, PCGF1, RECQL4, TSPY8
Column: 41540_2019_90_MOESM4_ESM.xlsx-BRCA_GeneSets-Unnamed_647
Caption: of the data, the clusters of co-expression (subsequently referred to as modules, Supplemental Table **2**)  Supplemental Table 2

Genes (12): FSCN3, GABRG3, GGTLC1, IFT57, LILRA3, MFHAS1, NEK2, NGF, PCIF1, REEP4, TBC1D17, TTLL7
Column: 41540_2019_90_MOESM4_ESM.xlsx-BRCA_GeneSets-Unnamed_648
Caption: of the data, the clusters of co-expression (subsequently referred to as modules, Supplemental Table **2**)  Supplemental Table 2

Genes (12): FSD1, GABRQ, IFT80, MFSD2A, MSRB3, NELFCD, NHS, OCA2, PCNX3, RFC2, TBC1D22B, TRARG1
Column: 41540_2019_90_MOESM4_ESM.xlsx-BRCA_GeneSets-Unnamed_649
Caption: of the data, the clusters of co-expression (subsequently referred to as modules, Supplemental Table **2**)  Supplemental Table 2

Genes (13): FSHR, GABRR1, GHRH, IFT81, LILRA5, MSTN, NEMP1, NID1, ODC1, PDCD2L, RFC3, TBCB, TXNIP
Column: 41540_2019_90_MOESM4_ESM.xlsx-BRCA_GeneSets-Unnamed_650
Caption: of the data, the clusters of co-expression (subsequently referred to as modules, Supplemental Table **2**)  Supplemental Table 2

Genes (13): FLNB, FSTL4, GABRR2, GIGYF2, IGBP1, LILRA6, MSX1, NEMP2, NID2, OGFRL1, PDIA5, TBCC, USHBP1
Column: 41540_2019_90_MOESM4_ESM.xlsx-BRCA_GeneSets-Unnamed_651
Caption: of the data, the clusters of co-expression (subsequently referred to as modules, Supplemental Table **2**)  Supplemental Table 2

Genes (13): FLRT3, FUT1, GAD2, GJB1, IGIP, LILRB1, MGP, MXRA5, NET1, NINJ2, OIT3, PDK3, VIP
Column: 41540_2019_90_MOESM4_ESM.xlsx-BRCA_GeneSets-Unnamed_652
Caption: of the data, the clusters of co-expression (subsequently referred to as modules, Supplemental Table **2**)  Supplemental Table 2

Genes (14): FLT3, FUT5, GAGE1, GLB1L, IGSF3, LILRB2, MIA, MXRA7, NETO2, NKAIN4, OLFM2, PEF1, TECPR1, VIPR2
Column: 41540_2019_90_MOESM4_ESM.xlsx-BRCA_GeneSets-Unnamed_653
Caption: of the data, the clusters of co-expression (subsequently referred to as modules, Supplemental Table **2**)  Supplemental Table 2

Genes (13): FMN1, FUT6, GLCCI1, IK, LILRB3, MID1, MXRA8, NIPA2, NKD2, OLFM4, RHNO1, TECR, VWF
Column: 41540_2019_90_MOESM4_ESM.xlsx-BRCA_GeneSets-Unnamed_654
Caption: of the data, the clusters of co-expression (subsequently referred to as modules, Supplemental Table **2**)  Supplemental Table 2

Genes (12): FMO5, GAGE4, GLCE, IKZF5, MYADM, NKRF, NKX3-2, OLIG1, PEX6, RIBC2, TEX261, WDFY1
Column: 41540_2019_90_MOESM4_ESM.xlsx-BRCA_GeneSets-Unnamed_655
Caption: of the data, the clusters of co-expression (subsequently referred to as modules, Supplemental Table **2**)  Supplemental Table 2

Genes (13): FNDC11, FXYD7, GALNT8, GLI3, IL13RA1, LILRB4, LRRC1, MYH9, NLGN2, ORM1, PEX10, RIPPLY3, TFE3
Column: 41540_2019_90_MOESM4_ESM.xlsx-BRCA_GeneSets-Unnamed_656
Caption: of the data, the clusters of co-expression (subsequently referred to as modules, Supplemental Table **2**)  Supplemental Table 2

Genes (14): FOXA1, G6PC1, GALR2, GLOD5, IMMP1L, LILRB5, LRRC40, MYH11, NKX2-3, ORM2, PEX14, RMI1, TFEB, WDR81
Column: 41540_2019_90_MOESM4_ESM.xlsx-BRCA_GeneSets-Unnamed_657
Caption: of the data, the clusters of co-expression (subsequently referred to as modules, Supplemental Table **2**)  Supplemental Table 2

Genes (16): FOXA3, G6PC2, GAP43, GLRB, IMMT, LIMD2, LPAR5, LRRC57, MYL9, NMU, NNMT, OSBPL3, PFDN6, RMI2, TFPT, WNT11
Column: 41540_2019_90_MOESM4_ESM.xlsx-BRCA_GeneSets-Unnamed_658
Caption: of the data, the clusters of co-expression (subsequently referred to as modules, Supplemental Table **2**)  Supplemental Table 2

Genes (15): FOXD2, GLS2, IMP3, LIME1, LPIN2, LRRC58, MLIP, MYLK, NOC4L, NOG, OSMR, PFKL, RNASEH1, THAP8, ZC2HC1A
Column: 41540_2019_90_MOESM4_ESM.xlsx-BRCA_GeneSets-Unnamed_659
Caption: of the data, the clusters of co-expression (subsequently referred to as modules, Supplemental Table **2**)  Supplemental Table 2

Genes (14): FOXJ1, GABRA1, GAST, ING2, LPXN, LSM3, MLXIP, MYO1B, NOL4, NOTCH2, PGBD1, RNASEH2A, THOP1, ZEB2
Column: 41540_2019_90_MOESM4_ESM.xlsx-BRCA_GeneSets-Unnamed_660
Caption: of the data, the clusters of co-expression (subsequently referred to as modules, Supplemental Table **2**)  Supplemental Table 2

Genes (16): FOXN1, GABRA2, GATA1, GLUL, ING3, IRAG2, LSM6, MMGT1, MYO1D, NOL10, NOTCH3, OXGR1, PGLS, RNF168, TIMM13, ZNF366
Column: 41540_2019_90_MOESM4_ESM.xlsx-BRCA_GeneSets-Unnamed_661
Caption: of the data, the clusters of co-expression (subsequently referred to as modules, Supplemental Table **2**)  Supplemental Table 2

Genes (15): FOXN4, GABRA3, GATA4, GLYATL1, INSIG2, LRRC8C, LTA4H, MMP7, MYO9A, NOM1, NOX4, PHC2, RNFT2, TIMM17B, ZNF385D
Column: 41540_2019_90_MOESM4_ESM.xlsx-BRCA_GeneSets-Unnamed_662
Caption: of the data, the clusters of co-expression (subsequently referred to as modules, Supplemental Table **2**)  Supplemental Table 2

Genes (15): FOXO6, GABRA4, GBA3, GNA14, INTS12, LRRC25, LTN1, MMP10, NAALADL1, NOP2, NPR2, P3H2, PHF13, RPL39L, TIMM29
Column: 41540_2019_90_MOESM4_ESM.xlsx-BRCA_GeneSets-Unnamed_663
Caption: of the data, the clusters of co-expression (subsequently referred to as modules, Supplemental Table **2**)  Supplemental Table 2

Genes (13): GABRA5, GBX2, GNMT, INTS13, LRRC55, MOB3B, NACAD, NOP10, NPR3, PABPC4, PIAS4, RPP38, TIMM44
Column: 41540_2019_90_MOESM4_ESM.xlsx-BRCA_GeneSets-Unnamed_664
Caption: of the data, the clusters of co-expression (subsequently referred to as modules, Supplemental Table **2**)  Supplemental Table 2

Genes (14): FRAT1, GCG, GOLGA1, INTS14, LRRK2, LYSMD3, MOCOS, NALCN, NOXO1, NPTX2, PABPC4L, PIH1D1, RPP40, TJAP1
Column: 41540_2019_90_MOESM4_ESM.xlsx-BRCA_GeneSets-Unnamed_665
Caption: of the data, the clusters of co-expression (subsequently referred to as modules, Supplemental Table **2**)  Supplemental Table 2

Genes (15): FRMPD3, GABRA6, GCGR, IPO8, LIPA, LSP1, MAIP1, MORC2, NAP1L3, NPPC, NR2F1, PADI2, PIK3R2, RRM1, TM9SF4
Column: 41540_2019_90_MOESM4_ESM.xlsx-BRCA_GeneSets-Unnamed_666
Caption: of the data, the clusters of co-expression (subsequently referred to as modules, Supplemental Table **2**)  Supplemental Table 2

Genes (14): FRS2, GABRB1, GCK, GOLGB1, LMOD3, LST1, MAN1A2, MPHOSPH6, NAV1, NPW, PAK3, PIN1, RRM2, TMED1
Column: 41540_2019_90_MOESM4_ESM.xlsx-BRCA_GeneSets-Unnamed_667
Caption: of the data, the clusters of co-expression (subsequently referred to as modules, Supplemental Table **2**)  Supplemental Table 2

Genes (13): FRY, GABRB3, GCKR, GOLM1, IQCB1, LTA, MAN2A1, MPL, NBL1, NR2C2AP, NREP, RRP1B, TMED9
Column: 41540_2019_90_MOESM4_ESM.xlsx-BRCA_GeneSets-Unnamed_668
Caption: of the data, the clusters of co-expression (subsequently referred to as modules, Supplemental Table **2**)  Supplemental Table 2

Genes (13): DRC9, FSCN2, GABRG2, GCM2, GOLT1A, LTB, MAP2K1, NCKAP5L, NR2F6, NRP1, PARP4, RTKN2, TMEM39B
Column: 41540_2019_90_MOESM4_ESM.xlsx-BRCA_GeneSets-Unnamed_669
Caption: of the data, the clusters of co-expression (subsequently referred to as modules, Supplemental Table **2**)  Supplemental Table 2

Genes (14): FSIP1, GABRG3, GCNT4, GP2, IQGAP1, LTK, MAP2K5, MPPED2, NDN, NRDC, NRP2, PIP5K1C, RTN4R, TMEM41A
Column: 41540_2019_90_MOESM4_ESM.xlsx-BRCA_GeneSets-Unnamed_670
Caption: of the data, the clusters of co-expression (subsequently referred to as modules, Supplemental Table **2**)  Supplemental Table 2

Genes (13): FSIP2, GABRQ, GDAP1L1, GPATCH2, IQSEC1, LY9, MAP3K13, MPZL2, NDNF, NRM, NT5E, PKN1, RUVBL1
Column: 41540_2019_90_MOESM4_ESM.xlsx-BRCA_GeneSets-Unnamed_671
Caption: of the data, the clusters of co-expression (subsequently referred to as modules, Supplemental Table **2**)  Supplemental Table 2

Genes (14): FTO, GABRR1, GDAP2, GPC1, IRAK4, LY86, MPZL3, NECTIN3, NRTN, NTF3, PCBP3, PKN3, SAC3D1, TMEM147
Column: 41540_2019_90_MOESM4_ESM.xlsx-BRCA_GeneSets-Unnamed_672
Caption: of the data, the clusters of co-expression (subsequently referred to as modules, Supplemental Table **2**)  Supplemental Table 2

Genes (15): FUT2, GABRR2, GDF3, GPC4, ISCA1, LY96, MAP4K3, MRAP2, NEDD4, NSD2, NTM, PCDH8, PLBD2, SAP30, TMEM160
Column: 41540_2019_90_MOESM4_ESM.xlsx-BRCA_GeneSets-Unnamed_673
Caption: of the data, the clusters of co-expression (subsequently referred to as modules, Supplemental Table **2**)  Supplemental Table 2

Genes (15): FUT8, GAD2, GDF5, GPCPD1, ISCU, LYL1, MAP9, MRAS, NEFH, NUAK1, NUDT5, PCP4L1, PLD2, SAP130, TMEM161A
Column: 41540_2019_90_MOESM4_ESM.xlsx-BRCA_GeneSets-Unnamed_674
Caption: of the data, the clusters of co-expression (subsequently referred to as modules, Supplemental Table **2**)  Supplemental Table 2

Genes (13): GAGE1, GDF9, GPD1L, ITGB3BP, LYN, MAPK6, MRGPRX3, NEFM, NUDT10, NUDT19, PCSK9, PLEKHG5, TMEM222
Column: 41540_2019_90_MOESM4_ESM.xlsx-BRCA_GeneSets-Unnamed_675
Caption: of the data, the clusters of co-expression (subsequently referred to as modules, Supplemental Table **2**)  Supplemental Table 2

Genes (14): FUZ, GDPD2, GPHN, ITPKA, LYSMD2, MAPK8, MSANTD3, NEGR1, NUF2, OAF, PDE4B, PLEKHJ1, SAPCD2, TMEM259
Column: 41540_2019_90_MOESM4_ESM.xlsx-BRCA_GeneSets-Unnamed_676
Caption: of the data, the clusters of co-expression (subsequently referred to as modules, Supplemental Table **2**)  Supplemental Table 2

Genes (12): FXYD3, GAGE4, GFRA4, JADE3, LYVE1, MAPK9, NETO1, OLFML1, PDE4D, PLEKHM2, SASS6, TNPO2
Column: 41540_2019_90_MOESM4_ESM.xlsx-BRCA_GeneSets-Unnamed_677
Caption: of the data, the clusters of co-expression (subsequently referred to as modules, Supplemental Table **2**)  Supplemental Table 2

Genes (13): FYB2, GALNT8, GGA1, GPR83, LYZ, MAPKAPK5, MSL3, NEXN, OLFML2A, PDE9A, PLEKHN1, SCLT1, TOMM6
Column: 41540_2019_90_MOESM4_ESM.xlsx-BRCA_GeneSets-Unnamed_678
Caption: of the data, the clusters of co-expression (subsequently referred to as modules, Supplemental Table **2**)  Supplemental Table 2

Genes (14): FYCO1, GALR2, GGN, GPR143, JMY, MAL, MSLN, NGF, NUP155, OLFML2B, PDK1, PLIN3, SDHA, TPGS1
Column: 41540_2019_90_MOESM4_ESM.xlsx-BRCA_GeneSets-Unnamed_679
Caption: of the data, the clusters of co-expression (subsequently referred to as modules, Supplemental Table **2**)  Supplemental Table 2

Genes (15): GAD1, GAP43, GGTLC2, GPR160, KANSL2, LPAR5, MAN2B1, MSN, NHS, NUP205, OLFML3, PDXK, PLPP2, SEC61A2, TPRA1
Column: 41540_2019_90_MOESM4_ESM.xlsx-BRCA_GeneSets-Unnamed_680
Caption: of the data, the clusters of co-expression (subsequently referred to as modules, Supplemental Table **2**)  Supplemental Table 2

Genes (12): GADD45G, GH1, GPRC5A, KATNAL2, LPIN2, MANBA, NID1, NUSAP1, OMD, PDZK1IP1, PLXNB3, SELENOI
Column: 41540_2019_90_MOESM4_ESM.xlsx-BRCA_GeneSets-Unnamed_681
Caption: of the data, the clusters of co-expression (subsequently referred to as modules, Supplemental Table **2**)  Supplemental Table 2

Genes (14): GAK, GAST, GH2, GPRC5C, KBTBD4, LPXN, MAP3K14, MTMR2, NID2, OCIAD2, OSBPL5, PDZRN3, SEPHS1, TRAPPC5
Column: 41540_2019_90_MOESM4_ESM.xlsx-BRCA_GeneSets-Unnamed_682
Caption: of the data, the clusters of co-expression (subsequently referred to as modules, Supplemental Table **2**)  Supplemental Table 2

Genes (13): GALNT6, GATA1, GREB1, IRAG2, KCMF1, MAP4K1, MAT2B, MUC15, NINJ2, OGDHL, OSR2, PELI1, TRAPPC6A
Column: 41540_2019_90_MOESM4_ESM.xlsx-BRCA_GeneSets-Unnamed_683
Caption: of the data, the clusters of co-expression (subsequently referred to as modules, Supplemental Table **2**)  Supplemental Table 2

Genes (15): GALNT7, GATA4, GHRHR, GREB1L, KCNK2, LRRC8C, MAP7D1, MBD4, MUC16, NKAIN4, OIP5, OXT, PERP, SGO1, TREML2
Column: 41540_2019_90_MOESM4_ESM.xlsx-BRCA_GeneSets-Unnamed_684
Caption: of the data, the clusters of co-expression (subsequently referred to as modules, Supplemental Table **2**)  Supplemental Table 2

Paper: PMC6459838 (part 10 of 35)
